Source: Rummagene, which extracts columns of genes from supplementary tables. Genes are given as human symbols even where the study used another organism, and not in the table's order.

Genes (875): DIS3 DENND1B SULT1B1 RGS21 NRXN1 RBM26 EVA1A TMEM74 COLEC10 COL28A1 MEOX2 TMEM229A SCN2A IMMP2L CEP68 ITGA2 PHOSPHO2 B3GALT1 POLR1F CLHC1 TMEM106B PF4 ACTR2 HSPE1-MOB4 PDGFRL REG1B SEMA3C NR5A2 RBMS1 ARPP21 ASPM MOCS2 RAD21 CXCL8 BIRC2 ZKSCAN8 KCNA4 BOLL DCSTAMP REL MBLAC2 MTMR7 ORMDL1 H3C11 CSRNP3 SEMA3E BIRC3 OR2A14 MYH2 COL3A1 PAPOLG MSTN FGL2 RGS1 DEPTOR SLC10A5 CDH18 GNRHR CTTNBP2 FMNL2 IL7 CRYGB FKBP7 HAPLN1 TES UBE2E3 RBM45 B3GNT2 CPNE3 CA1 BRINP3 DHRS9 RBIS GLCCI1 PCLO PELI1 RPA3 OR6B1 PPP1R9A FANCL MMP16 KCTD18 RAB1A ITGB6 RO60 PKP4 PTPRZ1 H4C11 HSPE1 ASAH1 CCDC146 VWC2L TMEFF2 LHX9 EDIL3 CTHRC1 IFRD1 UBR3 CNTNAP2 OR2A2 RIPK2 LANCL1 MARCHF4 STAM2 TWIST1 MTMR2 TRIQK H2AC13 EIF3H LMTK2 MRPL13 SOSTDC1 SPRED2 FANCF F2RL2 NXPH1 HGF STAT1 PPP1R3A SNX13 TECRL ENAM GCFC2 SLC40A1 CFAP300 ERBB4 ARL14EP FBXL3 SLC25A32 CSN2 NUDCD1 E2F5 OR2B6 PRPF40A KRIT1 GCC1 RFTN2 FAP H2AC15 BCL11A ITGA4 CFHR5 WNT16 CLN5 CROT CD36 FEZF1 ANGPTL5 PIKFYVE F13B CHAC2 CRYGC UBA6 LOC728392 MACC1 MDFIC LYPD6 MED30 ACVR2A FIGN GAS2 RIMS2 ZSWIM2 MDH1 BARD1 DLX5 LYPD6B NAT2 GRM3 AMTN TPR NXPH2 LRRC69 STEAP2 NECAB1 EPHA5 GULP1 NCKAP1 PIBF1 POT1 EML6 LAMB1 C2orf80 SGCE CTNNA2 STMN2 LRRTM4 STAT4 LMO7 KLHL23 LAMB4 NEK7 ANKMY2 FSCN3 SAMD9L COMMD6 PJVK UPK3B BIVM-ERCC5 ARF5 METTL15 FIBIN SAMD12 COL1A2 NABP1 CELF4 H2BC15 NFE2L2 LY75-CD302 SCIN AHR ANKRD44 LYSMD3 H2BC17 DOCK4 EHBP1 RBM43 GC SLC26A3 BTG3 XRCC4 ANGPT2 MTBP PDC METTL5 NOBOX NOSTRIN GALNT3 C21orf91 SNX16 MYH4 LRP2 PPP4R3B WNK1 ATG10 CFAP210 SLC26A7 PSME4 ENY2 RBM48 PSMD14 ANKIB1 CADPS2 ZFPM2 PCM1 ITGA1 ASB15 BZW2 IDH1 RND3 WDR75 CFHR2 ING3 GLRX2 MOB4 OSGIN2 ASNSD1 DPYS AGR2 GPC6 ETAA1 DUSP19 SEMA3A PDK4 CDH12 FASTKD1 OTX1 TYW5 SLC10A2 PGAP1 MYL1 TAF2 MMP7 SPAG16 HNF4G PON1 CYP51A1 MREG CDH10 HSPD1 REG3G RPS23 FABP9 TMEM60 CCNH C2orf69 XIRP2 ITGB8 SF3B1 PGR IFT70A CRPPA CNGB3 CABS1 RPE ANKAR TRPC6 AASS RSBN1L TTC21B SLC39A10 HNRNPA3 ANKRD7 FGF14 DEMA1 LUZP2 ARHGAP42 LRRTM1 KCNV1 JCHAIN FZD6 ATP6V1G3 FGL1 CEP126 CXCL1 SMR3B CEP57 PPIG OSBPL6 TMEM167A TMPRSS15 ZNF804A CRYGA ODAM PTGS2 PSKH2 FAM161A PKHD1L1 TFPI SCEL CFAP69 NAT1 ZP3 DECR1 TRPS1 CNTNAP5 CBLL1 UGT2A2 ACVR1C MFSD6 MUC15 H1-5 STK39 PAX4 TUSC3 ABCA12 MAL2 MIOS FAM133B TMPRSS11D SPRY2 H2AC16 ATP6V0D2 PNO1 THSD7A REG1A KANSL1L THSD7B TMPRSS11F CA2 CIMIP6 USP34 COQ10B C8orf48 UPP2 OSGEPL1 CSMD3 H3C10 UGT2B15 EXT1 RNF133 LGALSL CNBD1 VPS50 SLC4A4 PTPRD TFEC RUNX1T1 UTP23 IVNS1ABP VPS54 CXCL3 AFP TBR1 ST7 SPAM1 RGS13 FDCSP SLC5A12 COL14A1 LY75 UCHL5 FRZB BORA PTH2R PLA2R1 RUNDC3B GSAP ZMYND11 PECR MOB1B CYTIP COMMD1 MTERF1 H2AC17 ZNF800 CACNB4 STEAP1 FAM76B PTPN12 UGT2B10 MSR1 OCM2 DTX2 PEG10 OR2F1 DMTF1 DCK DSCC1 UGT2A3 SLC7A2 GNAI1 GNG11 KIF18A CFTR ZEB2 DLD ABCB11 EREG CXCL6 OR2A25 H4C13 ORC4 PLEKHA3 PIP4P2 TMEM243 SSB PELO DLX6 AKAP9 H2BC13 RIF1 RGS18 GCG PHOSPHO2-KLHL23 PAG1 TMEM17 ARHGAP15 CWC22 FABP5 SLC38A11 AGPS MAGI2 SAMD9 BBOX1 KCNT2 ELAPOR2 PI15 SATB2 SLC17A6 VRK2 UTP3 HEPACAM2 PNPLA8 SULT1E1 FERD3L XPO1 MPDZ SPC25 ABCB4 OR2A5 SLITRK6 DCAF4L2 HDAC9 SAMTOR TBC1D4 MRPL19 COX18 CASD1 DNAH7 VCAN KLHL1 C1orf53 TSPAN12 MYO1B KIF14 PHF14 POGLUT2 KLF5 ASB4 SLC13A1 LIPI WASL PKIA HYAL4 GPR75 TMPRSS11B CNOT7 SEMA3D SYT16 ERCC5 ODR4 C2orf66 ARL5A SERTAD2 WWP1 SESTD1 CXCL5 HMCN1 MYH1 PDE1A ADGRL3 MARCHF7 TSPYL6 TMPRSS11A DPP4 ANO5 EDNRB LRP12 SLC1A4 STK17B MEIS1 UCHL3 FN1 ZNF804B NEMP2 EPGN TMPRSS11E NUP35 ADAM22 UGP2 PEX2 MTX2 CFHR4 CENPC CETN3 SLC25A40 USP25 MZT1 ACYP2 DACH1 CD302 SVIP RSPO2 NR4A2 BHLHA15 DCAF13 SCN1A CFAP36 CALB1 EIF3E LRIG3 CFHR1 CPS1 SANBR CALCRL YTHDC1 UNC80 DERL2 ANO3 CDC73 TMEM64 HNMT MYCBP2 TMEM169 NDUFA5 TMEM196 EPC2 CFH CHMP4C CCDC82 TEX47 SYBU SP8 CRB1 COBLL1 ITPRID2 IQUB CCDC88A ANKRD17 AGMO RBM11 FOXP2 DNAJC24 ERLEC1 G6PC2 ZFHX4 GPD2 POU4F1 WDPCP COXFA4 NAA38 SRI SUCLG1 YAP1 SSC4D ITGBL1 AMBN IKZF2 LRRD1 KCTD12 SGO2 CSN1S1 HECW2 GCA HSPA13 PRR27 KCND2 SMR3A MAP2 PPBP PPP1R1C SNTB1 THAP5 ENPP2 OR2A12 RASSF6 GRSF1 MAML2 ADAMTS3 OR2B2 STATH SCN3A PEX13 CALCR SLAIN1 ICA1 YWHAG CAV2 PRKRA MTIF2 RTN4 BRI3 CSN3 H2AC14 CXADR ABCB1 METTL21C CCDC34 NPFFR2 SPATS2L JRKL ITGAV CRYGD BIVM CDK14 GALNT13 SPINT4 ZNF281 STAP1 GNGT1 HIBCH GNAT3 RGS2 GPR75-ASB3 ASB3 BAZ2B PCDH7 POLE4 AFM ZNF165 ACADL RMDN1 SLC25A13 NMI TEX30 ERMN CPED1 CAVIN2 KYNU SLITRK5 LRP1B LMOD2 GLS BBS5 NDFIP2 MYO3B KCNH7 RUFY3 CRISPLD1 ARL6IP6 GPR180 TPP2 STEAP4 SPTBN1 CERKL ZBTB41 MRPS28 FGF20 C1D PCDH20 NEB ABCB5 GRB14 VWDE FAM171B NRIP1 RAD52 NEUROD1 MICU3 CERS6 POLR3G ZBTB10 PCDH17 AKAP19 IMPA1 TDRD3 PRPS1L1 KLHL41 CCT4 TFPI2 SLITRK1 PF4V1 CCDC85A SLC4A10 MPPED2 SLC30A8 MUC7 OPRPN ASNS GPR37 DNAAF10 HTN1 UGT2B4 GATAD1 GPC5 ZC2HC1A TSPAN13 AGR3 WNT2 RALYL LRRN3 REG3A ACVR1 PPP3R1 TANK CHODL TAS2R16 UGT2A1 RPS27A TAC1 LSMEM1 OTUD6B TMEM161B FSHB TNFAIP6 B3GALT2 DNAJC10 HEY1 HTN3 H3C12 EMC2 CCDC150 MTHFD2L GTF3C3 TANC1 ATIC PEX1 CACNA2D1 ABRA ZDHHC2 KLF12 CLDN12 DDX59 BDNF NAB1 PTPRC ARHGEF5 CNTN5 FZD1 MMADHC PMS1 ZNF385B DAPL1 PNPT1 LRRCC1 DNAJB9 EFEMP1 DIAPH3 CDK6 WDSUB1 LIN7C POMZP3 QTMAN DBF4 VPS37A FAM3C FABP12 KCNJ3 DYNC1I1 UGT2B7 GPR85 MET ZC3H15 IFIH1 SCN7A CA3 ALB TACR1 IMMP1L CFHR3 H2BC14 PUS10 ASZ1 FABP4 LURAP1L TYRP1 PLCL1 MARS2 AFTPH PLA2G4A LGR4 TNFRSF11B PHTF2 SDHAF3 MIS12 PRG4 CXCL2 TRHR TGDS ETV1 TMEM168 COL5A2 BAIAP2L1 TTN TECPR1 ZNF277 TMEM123 C1GALT1 EBAG9 GRM8 LRTM3 CAV1 SGCZ NBN RASA1 ZSCAN16 MEF2C MBD5 INPP1 PRDM9 SCN9A XRCC5 RNF148 HAS2 CA13 NPTX2 DCDC1 DCT OBI1 OXR1 BET1 PON3 SPOPL ZNF704 SLC7A13 ANGPT1 COX7C RPRM GTPBP10 PMP2 CCDC141 FSIP2 MMP20 UGT2B17 TPD52 TPK1 NRCAM MTUS1 KIF5C GALNT5 SSBP2 MMP27 PDE11A PON2
Column: ncomms12072-s4.xlsx-UH6T2-Gene
Caption: Supplementary Data 3Amplified and deleted genes found in syCRCs

Genes (571): TRANK1 P4HTM ANXA13 CCR1 MUSTN1 XCR1 RRAGD TADA3 XPC GRIP2 KIF15 TMIE TNNC1 IP6K2 ITIH4 NR2C2 EXOG FBXO32 SGO1 ZNF662 RTP3 CISH TMEM43 LSM3 RAB5A ORC3 TPBG ARIH2 FBLN2 SETD5 FER1L6 NBEAL2 NEK4 NDUFAF3 MTBP ZNF385D CYRIB SEC13 B3GAT2 NCKIPSD SEMA3B DLEC1 TRIB1 DHX30 CLASP2 DPH3 UTP23 IQCF3 GRM7 COL14A1 CSRNP1 NKIRAS1 KHDC1 PTPN23 UBE2E1 TBC1D31 RNF123 ATRIP TREX1 ATAD2 MTO1 TRAK1 CELSR3 KLHL40 MCHR2 SNAP91 FANCD2 MMS22L KIF9 LTF PLCD1 UCN2 OXNAD1 PHF7 ZNF197 ANKRD6 ZNF620 CFAP206 TAMM41 ZHX2 SNTB1 IQCF5 HTR1B KRABD1 CGA MYC OC90 EPM2AIP1 OXTR SLC30A8 OGFRL1 NKTR SRSF12 MKRN2 ZNF660 HAS2 ZHX1 GSDMC CAMKV MAPKAPK3 PRSS35 KIAA1143 CHCHD4 IMPG1 IHO1 SSUH2 SATB1 DNAAF11 FANCD2OS UBE2J1 PPP1CC SLA SLC4A7 UBA7 RBM6 WDR6 GNAT1 TCTA FBXL2 PTH1R CAV3 POPDC3 SNX14 ANO10 IQSEC1 STIMATE-MUSTN1 CHL1 DUSP22 CCDC51 COL7A1 FBXL4 AARD TNFRSF11B PRDM13 ACVR2B PARP3 HIGD1A CEP162 ASCC3 ZMYND10 EIF1B ITIH1 SPACA1 GABRR2 POC1A ALAS1 USP4 ZBTB47 SH3BGRL2 NR1D2 PRKAR2A CNTN6 PRRT3 GORASP1 ZFAT SLC25A20 SLC35A1 KHDRBS3 KLHL32 CCR5 CRYGB SLC6A1 ACAA1 HACE1 TRAIP HVCN1 AZI2 KAT2B ALG10B TAF2 SYN2 GASK1A ABHD14B CACNA2D2 ZNF445 COX7A2 LCA5 NISCH SCN11A SUMF1 UBE2E2 MANF CRBN EXT1 MYO6 MON1A VHL USP45 RAD21 UFL1 OXSR1 BTD TMEM65 BAP1 SEC22C CDCP1 FYCO1 SPINK8 CPNE8 MYL3 GLYCTK ENTPD3 C3orf18 ATP2B2 SH3BP5 ELOVL4 ITPR1 HMGN3 SNRK RNF139 AMT PREP SMARCC1 CCN4 DYNC1LI1 SS18L2 MAP3K7 WDR82 TRNT1 NME6 NDUFAF4 XIRP1 C3orf62 LARS2 PP2D1 QRICH1 IMPDH2 EXOSC7 CRTAP KHDC3L LRATD2 GLB1 ARPC4-TTLL3 GPR62 APEH CCNC IRAK2 EOMES FHL5 NSMCE2 SLC17A5 RPSA TSEN2 ARPC4 EEF1A1 MRPS25 SLC6A6 ZNF621 MST1 ZNF860 CASP8AP2 RWDD2A MAL2 CCR3 STT3B CGAS SLC6A11 TOP2B IL17RE CRYGC MRPL13 ABHD5 DDX43 ABHD14A-ACY1 RHOA SCN5A AKIRIN2 OXSM PFKFB4 SETMAR GPD1L DALRD3 IQCF2 NT5DC2 SAMD12 PNISR HYAL3 MTSS1 PHF20L1 GHRL MYRIP TUSC2 CAPN7 ELP6 GLT8D1 TWF2 MOBP PHIP TCAIM TMEM158 CXCR6 RBMS3 SDHAF4 PM20D2 MLH1 DUSP7 TRIM71 NUP210 TBC1D5 STAB1 GJA10 TMEM89 MANEA BCKDHB UBP1 ALS2CL GNL3 TEX264 COQ3 HYAL2 CSPG5 NTAQ1 GABRR1 KCNQ5 RPL15 HDAC11 KLHDC8B TRPS1 LRRFIP2 DAZL CD109 CMTM6 THRB ASAP1 EPHA7 OGG1 EIF2AK1 ZNF619 NDUFB9 BRK1 AMIGO3 ULK4 CIDEC IRF4 ATG7 KIF21A DSCC1 GADL1 LRRC3B BSN USP19 VGLL4 RASSF1 RAD18 CDHR4 FILIP1 SENP6 SLC6A20 LYRM2 KCNH8 RNGTT TMEM115 PLXNB1 EAF1 ZNF502 OSBPL10 DKK1 INKA1 IRAK1BP1 IQCF6 MED30 SQLE TGM4 RPL14 UQCC5 COL12A1 SEMA3G ZNF501 GOLGA4 SLC38A3 CCR4 CCK CCDC71 CRYGA IL5RA CMTM8 MRAP2 ITGA9 PCBP4 RBM15B IP6K1 RFTN1 GALNT15 WDR48 IL17RC DPPA5 HACL1 CNTN4 VILL TMEM42 TGFBR2 LYZL4 HTR1E CCR8 HEMK1 HYAL1 GJB7 CPNE9 TOPAZ1 NICN1 SLC25A38 KLHL38 CMC1 SLC26A6 NPRL2 LAMB2 SEMA3F PPM1M LZTFL1 CCDC13 SCAP CRELD1 CRIPTO CAMP UQCRC1 TTLL3 BACH2 PLCL2 TENT5A DERL1 ADCY8 ABHD14A TLR9 FAXC CDC25A GPR63 TTC21A SRGAP3 CX3CR1 DCLK3 MYD88 ANKRD28 ZDHHC3 DAG1 PNRC1 MAP4 DNAH1 ARPP21 LSMEM2 STAC COLQ PGM3 TMPPE ME1 CCR9 TMA7 TTK CYP8B1 RBSN FAM91A1 TG WNT7A C6orf163 SYNCRIP SMAP1 RIMS1 EIF3H EFHB RPL29 UBE3D RPL32 DOCK3 OOEP CYB561D2 CCRL2 IQCF1 SMIM8 SHISA5 SUSD5 TIMP4 LIMD1 POMGNT2 ACY1 TMEM71 RRP9 CMTM7 SLC22A13 ITIH3 CCR2 KCNQ3 ZNF35 METTL6 SACK1A DEPTOR TATDN1 NGLY1 POPDC1 XYLB ARL8B KLHL18 SCN10A GRM2 RAF1 WASHC5 DCAF1 EDEM1 FGD5 LHFPL4 CNR1 CNOT10 LMCD1 RAD54L2 NEK10 HHATL PBRM1 LIN28B CDC50A CCDC174 MST1R LRRC2 IBTK KHDC1L CAND2 ENPP2 LRRN1 FAM194C CYB5R4 HHLA1 EMC3 ST3GAL1 MDN1 DOP1A RBM5 SETD2 RPUSD3 CRYGD VIPR1 NT5E RIPPLY2 JAGN1 MTMR14 IFRD2 TATDN2 CLEC3B RARS2 CTDSPL GNAI2 SIM1 GRIK2 PRSS50 NDRG1 ZNF292 TMEM40 REDIC1 GPX1 ABCD2 BHLHE40 STIMATE POU3F2 PPARG TBX18 GMPPB SPCS1 COLEC10 CCDC12 HRH1 ZNF572 C8orf76 CTNNB1 ZKSCAN7 SLC22A14 THUMPD3 TYW2 FUT9 RARB ZNF589 ZCWPW2 FBXW12 BRPF1 PDCD6IP CAMK1
Column: ncomms12072-s4.xlsx-UH11T2-Gene
Caption: Supplementary Data 3Amplified and deleted genes found in syCRCs

Genes (47): LCK ERBB2 KIT APC TRRAP TYK2 TMPRSS2 CYP2A7 ALK AKT2 MYD88 RPS6KB1 SMAD4 ERBB4 CREBBP PTCH1 HNF1A RARA DPYD CTNNB1 ESR1 MAP2K4 LAMA2 IDH2 SMARCA4 ERG FLT4 FGFR1 KMT2A DDR1 FBXW7 CYP2B6 ERBB3 MET CDH1 GNAS ASXL1 TET2 AKT1 PDGFRB DNMT3A TP53 NOTCH1 PIK3CA LPAR6 GNA11 LTK
Column: ncomms12072-s3.xlsx-Supplementary_Data2-Unnamed_5
Caption: Supplementary Data 2Results of deep sequencing of 151 cancer genes

Genes (1060): TVP23A MYH2 MGLL CREB5 FHAD1 TRPM2 POLR2E VPS13A LDB3 ZBTB49 MUC16 APBB3 CD74 FAM13B GADD45G STARD10 TRRAP SYNPO2L SIPA1L2 LMBRD2 MUC4 SON PURG LLGL1 RNF170 ADA2 PCDH8 NFIA SLC4A2 NLGN2 PAX9 MINK1 CIMIP2B SUN1 MRM1 PKDREJ BMAL2 S100A4 PNN GBGT1 CDK5RAP2 MSLN KAT2A KPNA5 SPG21 FXR2 QKI ZBTB7B PARP14 FNDC3A TNS1 PC HMGN3 NTN1 CLCN2 CUX1 COL16A1 ITPKB BAZ2B WNT1 CD1C NADK HDAC5 OBSL1 PRPF8 TNRC6C EPPK1 ADGRD1 TMTC4 MRPL43 ZSCAN9 SV2B PDE1A SCAF11 SHC3 SDK1 PCDHGB1 PRODH ATF2 BCL9L SLC25A11 TMC8 IFT54 SP6 EP400 ABCA2 CUL7 DPP4 TLCD3B AFF3 CYP26C1 C1QTNF4 RNF114 CASS4 CALCRL MYO15A PIK3CA BCO2 MOCS2 CYP4F2 PGD PDE6A RBCK1 TBCCD1 AFF1 NAMPT RTN3 INTS11 PAQR8 USP54 IL1R2 DOCK10 LRRC39 GPATCH8 ADGRL2 RLF ANO8 SBF1 TRAPPC8 FLOT2 PTK7 SAP130 ERCC6 CSN2 VCAN TIMM44 AARSD1 AMMECR1 MGP KRTCAP3 GPRASP3 RAB44 SMAP1 CCM2 SMKR1 BAHCC1 MB21D2 PTPN6 NFIX MEX3A CEP95 NME8 LEPROT BOD1L1 EPB41L5 SPAG17 PTOV1 PRKAB1 FIRRM SLC12A7 ANKS1A PMEL TBC1D10A KBTBD8 WDR87 FLYWCH1 FICD DMXL1 JARID2 SLC35E4 TTLL5 ERG NAA25 CREG2 NDST2 TLR3 AMFR NSFL1C FBXW7 PARP8 PICALM PCDHGC5 LY9 MED13 SACK1G MEST TET3 MKI67 KLHDC7A CCDC7 YEATS2 STX6 INTS9 ZC3H11D FEZ1 GSTA3 DMTN ASB2 FAM180B MUC20 DESI2 TSR1 SLC38A6 MYH11 GLI2 DLG1 MPC1L SURF6 ATP23 KTN1 COL11A1 UCKL1 SRRM1 DOCK1 AGRN MNT CHD9 MRPL28 STK36 CSNK1A1L SCN9A LAPTM4B RNASET2 ZFHX2 GOLGA1 CHDH VIPR2 PKD1L1 MED25 ACVR1C RAB9A ARHGAP42 CSPP1 RAB34 MRPS24 SPOP DMPK ATP2C1 ERI2 TJP1 ARMC8 ZNF142 MAST3 MED14 LMTK2 BORCS6 PHF23 NRIP1 STIM2 RASGRP2 SNX14 PLXNC1 DTNA AWAT2 KIDINS220 SLFN12L ZNF644 TSHZ2 CCDC14 ROBO4 SYNE1 CD63 PLA2G4E ZNF19 GPC4 CLDN17 XPOT PLEKHG6 SCFD1 CACNB3 ADAM15 TUBGCP6 ADAM29 SCARF1 CEP295 ZNF280A TBC1D5 CHEK1 ITGB8 OBSCN HDC NR4A1 HS3ST1 OR51E2 PCBP4 TTC16 ZZEF1 DLG5 PLP1 ADORA1 DST MTA2 COL6A3 LRIT1 TTC17 NEDD4L FGF5 TNK2 SLCO1B3 ZNF362 CTPS2 RAPGEF2 ZNF408 CHD7 RFX7 HOXD1 SLC27A5 GCNT4 AGT COL6A6 TRAPPC9 GPATCH1 CFAP97 SCNN1D CLRN1 DCBLD1 EPHA5 SLC4A10 PATL1 LOXL2 ZSWIM7 MACF1 TMEM63B CDC42BPG ERF KIF3B CTDP1 PPP1R27 GGCX CES4A DNAH1 ADNP2 HERC1 TBL3 ZNF169 CCDC136 PPARGC1B ACAA2 WDFY1 LRRFIP2 NOLC1 KAT6A DGLUCY PRSS48 TP53BP2 ZNF789 ZNF518A PLEKHA4 CSNK1D CTSD TNRC18 KCNH7 WWC1 ULK1 ITPR1 TNIP1 TRIM17 HDAC9 ATN1 SERPINA4 EID3 ZC3H6 LRP1 KCP INHBA CEP19 MAPRE3 PCDHA4 AHDC1 IRF4 NCAPD2 ROCK1 USP34 TPO PITRM1 MKRN2 STK38L CACNB2 ABCA7 ZBTB41 UQCC1 C2CD4C PNMA5 CCDC178 ERC2 MAMDC4 ST18 LAS1L MERTK BSPRY SLC12A3 MED8 PRELP GAS7 LRRC27 PLXNB2 SMAD1 MYO9B CUX2 WDR24 ADAM21 ITPR2 DEUP1 TAOK1 NDUFAF4 ADGB TTC22 TNC SAMTOR ADAM11 CENPF JAZF1 GOT1 KIF17 ASPH COL17A1 FLT4 PRUNE2 SBK2 DNAH10 MIDN NEBL CHAMP1 BOK ZNF135 RPL8 ZBTB7A IQGAP1 COA6 TTN FGFR3 MUC2 PID1 MAST4 TMEM139 CELSR3 LEKR1 EIF5A MR1 YLPM1 MAPK8IP3 ARID3B CHID1 CLIP2 EXD1 TM2D1 VPS39 VPS26B USH1C C3AR1 ATP1A3 SHANK3 KLF10 ZNF639 DENND3 SZT2 ARID5A IRAG1 ZNF416 MCTP1 ITGA5 PDE6C PDE1C PDLIM5 DAB2 ZNF707 PLXNB1 RGL1 ASPRV1 TGFA EXOC2 FCRL2 ACOT8 RESF1 KRAS CMC4 GALT GABPB1 ZBTB46 SLC22A10 B3GNT6 CCND2 PARVB TPD52L2 ALDH4A1 RBM48 ZNF8 C5orf34 FBLN2 OR8B8 SIN3B GUCY2C SNRNP200 CMIP ITLN2 SH3KBP1 RXFP3 KCNH6 TCF12 CABLES2 GAPVD1 KRT3 MYO15B RGMB FBXO8 ACVR2A ENAH RYR1 PRR12 RAPGEF4 PTPN23 AOAH LRRN1 CCT5 COL6A5 GOLGA8S GPR176 SH3PXD2B ACACB NTRK1 TSPOAP1 LEMD2 HTRA2 DPEP3 CNKSR1 ATP1A2 TMSB10 SRRD GABRB1 GOLGA3 STEAP3 NOTCH1 CKMT2 UGGT1 ZBTB32 SORBS3 ERMP1 CCT3 MTCL3 MCAM VPS50 GALNT6 TUT7 NUP153 SARAF MAPRE1 TDP2 MYO5B UNC5D DPYSL5 ZFP64 TAF1B RNF31 MOV10 NPPA PIKFYVE BCORL1 TRAF4 GXYLT1 NAV3 SRRM2 ASAH2B TNS3 LPP TMEM70 RPL18A CATSPERD ARHGEF4 CEP170B TEKT5 FBXO5 TP53AIP1 ZNF488 XYLB EIF3A AMER3 BCL11A SLC60A2 ATG10 DET1 XIAP BEX4 HSPG2 PNLIP WDR83 DNAI4 CAMK2A SLC41A3 TSPYL2 SHISA9 OOSP2 ENTREP3 GNPTG GSN P2RX3 MISP SPACA6 TRAPPC10 COCH ZNF517 MAP3K3 CAV1 MUL1 MESD E4F1 YAF2 ZNF496 KIF5A DHX33 NCAPD3 KCNK18 GIGYF1 STK17A ADAMTS12 AGPAT3 ZBTB4 ANKRD13B MAU2 ADGRB1 CSF2RB TMEM59 KSR1 BAZ2A RRBP1 ZGRF1 ASB7 ELF5 SMARCA2 SHROOM3 NYNRIN RBM19 NAALADL1 GPR68 WIZ CGN PPM1H GNA12 DNAH8 ZNF81 CACNA1C RELB THOP1 CCL21 KHSRP CEMIP CPXM1 LIX1 RHOV CTSK EPHA1 GALNT9 ADAMTSL4 CREB3L2 DRC5 NIN DDX23 KDM4B IFFO1 MYO16 MYOZ2 BCCIP OGDH GRAMD2A POLDIP3 PDE4C BIVM TRAK1 AGO3 VIM ATF7 TMEM150A KIF1B ZEB1 FAT4 CD163 AGO2 ZNF101 AFP PLEKHG4B SHROOM2 SPTB CSMD3 RIPK4 ELL THSD7B EGR3 ADAMTS2 DYSF ME3 DIDO1 MCM3 ZNF777 TMT1B ZCCHC13 VPS37B ZNF268 NBAS EMC10 TTLL10 ADD3 VWA8 CC2D1A PRRT3 CACNA2D3 ANKLE1 PKP4 SUPT5H RGS12 CYP1B1 TARS3 DNAI3 SLC4A1AP WNK3 SLC6A11 CNGB1 OR6S1 HDHD3 SENP6 ARID1A CCDC43 WDR6 LRG1 JAG1 TRPC6 PMVK KMT2E VPS29 APLF RNF213 OGFOD1 UBE3C NELFA XRN1 H2AP SECISBP2L TSC22D1 UQCRC1 NOL4 GAREM1 CORO7 IL11 NTNG2 SLCO3A1 SH3RF2 THOC2 ZBTB39 TSPAN8 FAM124A SMCO4 PDZD2 CHFR MARVELD3 TCF19 ZMYM6 DQX1 DLK2 CYRIB USP49 TRIM71 KLHL25 ARSL IGF2BP1 GPER1 GMFB ACTR6 MCM3AP DPP6 SLC9B2 TRIM7 FAT3 GRM1 KNTC1 MAPK13 USO1 MDN1 ST14 ACSM5 EYA2 GPR179 NDUFAF5 CRYBG3 BTBD18 NKAIN2 PPARGC1A ZAN RBFOX1 MYLIP USP30 BEST1 B4GALT3 ETS1 ZNF575 FAM227B PCED1A EVI5 MIGA2 P2RY13 OR2AT4 NUMA1 PDLIM3 TRIM3 GATD1 GAS6 FLRT1 ACCS TSPAN9 ARMCX5-GPRASP2 BTBD9 BAIAP3 TENT4A SPTBN1 HACE1 MEPCE GLIPR1 MAMDC2 MTCL2 ACOXL GBF1 ZMIZ1 HAUS7 SLC22A23 NTRK2 ASAP1 TFAP2A RNF214 SATB2 PIWIL1 PCDH9 CLUH ZNF862 MCM7 EPM2AIP1 N4BP3 TBCB WDR97 FEZF2 GPR107 IQCB1 ADORA2A RASAL2 SRSF11 EEA1 MXD3 ZNF865 NTN5 ZBBX LAMA3 OTX1 MTRF1 NMT2 EIF3F PAGE3 MC2R ATXN1 RASAL1 FAM43B CACNA1H MICAL1 NCAPH ZNF41 DNA2 SCN7A SLC35F4 RIOK2 RANBP17 AMOT TRIP13 GINS1 TRPC4 CIB1 MMP9 CDC23 CLDN18 RIF1 CIMIP2C TSPAN19 DARS1 MBD6 CELSR2 PPL ATP2B3 SPATA2L RAB11FIP2 GRHL2 USH2A ADAM17 RBM34 FTSJ1 ZNF394 CTRC HMGA2 PRKCSH FBXL18 ITIH6 CHD8 TNKS2 IGSF3 FCN1 ZBTB18 ATXN7 FCGBP TOPBP1 NALCN ATPAF1 GPR137 ITGA4 OTUD7A OTUB2 LPIN1 NHS TIGD6 DONSON TAB2 LINGO4 ZNF683 RAB21 FKBP8 NFASC USP39 HIVEP3 OSGEPL1 ALKBH4 MYT1L KDM1B MYH15 VPS9D1 TNS2 ADCY6 ZNF652 ARHGAP10 OPRK1 IFIT3 DNAJC13 MLH3 NKAIN3 NR4A2 SLC3A1 NIPAL3 ATP1A4 NUP205 PHEX SNRNP27 MYO1F UNC13C SHTN1 SMC4 JAK2 STRA6 CRTC1 CNOT12 FN1 ABCB7 HEATR1 TIAL1 ZSCAN32 OR2A25 WNT5A COPS5 CYFIP2 KIF13A USP44 SLC14A1 COX6C NCALD TMCO4 LRP3 MDGA1 NRN1 PABPC1L YPEL1 HNRNPM DGKH POGZ ZNF354A SH3RF1 KIF21A FASN NACA AJAP1 DSG1 IQSEC2 CRYGC VPS13C ROCK2 SLC25A33 LIG4 DNMT3B CENPA LRR1 MIS18A AOC2 PTGES PRKDC UTRN CLK3 ZNF711 MAP2K1 ZSWIM6 KLHL29 SCAP KLHDC2 SCAF8 HECTD4 LYST SAPCD2 AFAP1 COL6A2 GAL3ST2 AK9 ABCC10 ALPK1 RNF113B KLHDC9 GALNT2 SPECC1 LMBR1 GABRA6 NDOR1 MINPP1 TTK LRP1B PLEKHA6 MRPL37 KIAA1958 NLRC3 PPP1R26 RHOBTB2 APOL6 BCR RAD23B SS18L1 ISM1 PGF EXOSC3 CCT6A SH3BP1 ANP32B SEMA4G TSPAN15 UNC79 CTIF MAN2A2 BDKRB2 VPS51 SPEG NCKAP1L GRM6 LAMTOR5 DNAJC6 FZD1 ABCC1 PLCD3 ZNF616 FBN2 FHOD3 TRIM46 CCDC34 CELA3B JAK1 CYP4F8 NSG1 DPCD SNX13 PNKD MYO18A PTPRH TRIM59 TIAM2 LRRC8C ARHGEF9
Column: ncomms12072-s2.xlsx-S13T1-Gene
Caption: Supplementary Data 1Somatic mutations (SNVs and InDels) found in syCRCs

Genes (1490): ADIPOR1 LTK WDR3 ZGLP1 TCP11 MMP15 ADCY1 FAS HEATR6 RUNX2 PDIA4 MEP1B ZNHIT6 TNIK ZNF185 PEAK1 MSH6 BAIAP2L2 AP1S1 KCNC2 TENM2 BPIFB1 PLEKHM2 ASCC3 PTK6 TFAP2D MICAL3 DENND4C PIEZO1 USP8 BCL11B SLC75A1 PLXNB2 TRIM29 MUC2 SYNM PRRT3 NUP210L EYS TLN1 CYP27A1 TBC1D15 UBFD1 MIB2 ZNF414 SH3RF3 SIK3 FSD1L DISP3 ELMOD1 RBM28 PRSS35 ADAMTS8 GMPPA MDGA1 PHF20L1 MTSS1 MAPRE3 ALG6 LDB3 EPS8 NTRK1 MGST2 CDC45 MAPKBP1 HERC2 MARK1 BRCA1 ERMARD DNAH1 CBFA2T3 ROBO1 COASY FASTKD4 NPHP1 ABHD15 HELZ2 ACSL4 NEUROD2 RFC2 KCNK5 HMX2 AMACR STPG3 PRKACG CCSER1 CLDN10 XRCC5 TLE4 FOXG1 CRYAB IL13RA1 PRAF2 MTOR CLSTN1 ALDH1A3 UNC5A SAFB2 CHN2 ZBTB46 NMUR1 MRPL45 HDGF TFAP2A PFKL C8orf82 LIMCH1 TBCD ZNF43 FLAD1 CASZ1 SETDB1 WNT9A MPHOSPH9 ACTN4 ADCY9 SLC9A3 MYH10 TRAPPC5 PCNT LRRC23 IRS2 OR4E2 KRT36 SAFB DNAJC11 YBX3 ARHGEF40 LNX2 SLC23A3 RBM43 SHROOM3 EPHA3 SEPTIN12 HHIP CDH24 SLC4A7 MAVS KIFC2 PNPLA6 SRRM1 LRP1 CYB5R2 COL25A1 RILPL1 ASB6 ECPAS PCDHGA4 TTN ZMYM6 BLM EHBP1L1 LRTM3 MFRP SBK2 MC5R SNX20 ZNHIT3 RICTOR TTLL11 PLIN5 AIP ZBTB48 GORASP2 FXYD5 NOL8 IGDCC4 RNF24 CCM2L GPT CLEC10A SH2B2 SMAD2 RELL2 GLRA2 CAPN1 PCDHB9 SEC22C ACTRT1 GIGYF1 ATP12A POU6F2 WDFY1 ELF1 FSIP1 VIPR1 PDE2A SOBP ASXL2 TP53BP1 HSD17B1 ARMC8 MAGEC1 AASDH GPHN CYLC2 CHST7 LGALS1 DNAI1 EIF2B1 PTPN1 NOD2 FLNC SETBP1 SLC6A19 CCDC110 C1D RESF1 KRAS KLHDC4 CRYBA2 CTNND2 OR3A2 DNAH7 OXCT1 KHSRP TPR NFATC4 DNA2 ACSM1 MPND GXYLT1 GMPS ADAM30 PSMD6 FGL1 LAMC1 KIF1B PLEKHA4 HR NMT1 MAB21L1 NTN5 RALBP1 KCP TTI1 MTRR ZBTB42 FZR1 CAPS2 RAB6B PAQR9 EGFLAM GFPT2 PPP6R2 CACNA1H DMD LIG1 SMG9 KIAA1549 COL21A1 PLD4 PLK4 PROSER1 TPO P2RY4 FRYL ZPBP VIPR2 BCL9 SMARCA5 ZBTB44 SULT2B1 COL6A1 ZNF143 SPTBN2 SCNN1D KCTD12 INPP4B CYTH1 DDX53 DDX60 XRN2 CSMD3 CPNE7 LNPK PDPR DNAH8 ANKRD27 MAST2 MIDEAS SPHK1 OGDHL ZSCAN12 LRR1 MIA2 ZMPSTE24 SYNE1 HSPH1 ATP6AP1 TNS3 FKBP15 CCDC102B DAB2 CORO2B AGBL3 FOXP2 THBS2 MAPK8IP3 ZNF821 SLC35B2 ARCN1 BRINP3 TOLLIP ZC3H3 SARDH MAGI1 ABT1 DDX6 SLCO2A1 ANKLE2 CAPN14 RAX CCDC93 PTPN21 TNS2 GLIS3 SPAG7 MED14 VPS45 TYK2 HCFC1R1 APEX1 NSD2 LAIR1 ZNF639 GALNT8 PITRM1 CDH5 DNAH10 LAT PRIMA1 CCDC171 RARG OXTR ASIC1 WDPCP NTN3 ZNF562 FBXL5 FLYWCH1 NHLRC4 RPS6KA3 DIP2C BEND2 PRSS57 MRNIP ETNPPL CARD14 DDX41 SREBF1 SGSM3 PTPRC HOXC10 OTULINL ZMYM4 IL17RE TMEM74 POLA2 NINJ2 PYGM MFSD6 YIPF4 REEP1 ALPK1 PLCD3 P3H4 INPP4A RIPK3 AGK PHF8 TMEM164 RTN3 ODAD1 DNAH14 CHST13 PLEKHG4 UGGT1 ARHGEF3 MYCN TYW1 HMCN1 THBS3 PCGF6 ELMO3 PLSCR4 PNPLA7 GAD2 PTGR3 RYR2 ARID1B GLYATL2 ZNF804A FERMT2 CD58 SLC25A39 CFH PLK2 LRRK2 CACTIN LAMA1 SMOC1 GSAP PCLO PPP3R2 PRPF8 CACNA1B YIPF2 FER1L5 COPS4 COG2 RET IRX5 KCNQ3 TTC33 SLC7A8 TMPRSS11F SHANK2 LY6E SKIC3 PARG IL34 CORO6 GASK1B UBE2J2 KCNK2 SLC10A6 TRIM71 PRICKLE3 ZNF814 ARID1A LAMA5 PARP10 TSHZ1 CNOT7 SSH1 PRKCG TCF3 CNTN3 MYO1C SYNE2 PALB2 ROR2 ZNF696 CRYBB3 NRN1L KIAA0232 PNPO ARB2A CNKSR2 HK1 PDE4D SUN3 ANKRD44 COL1A1 GK NIT2 DNAAF11 CDH4 SHPRH PPP3R1 ILF3 CCDC68 DNAH3 NPC1 CSPP1 CC2D2A INSRR E2F5 BMPR2 SEC24C RHCG ATXN2 CXXC5 ZNF462 UQCC3 RMDN1 DHRS12 CRIP2 SHROOM1 SERPINB1 HAGH VEPH1 EMX1 RNF123 TAX1BP3 HECTD4 AKIP1 TMEM273 SUPT16H RBBP6 ITGA2B CECR2 ZNF501 CPT1A UBE3C CWF19L2 CHST2 SRFBP1 SF3A1 NEIL3 ABCB1 CUX1 ITGA11 SLC38A6 KY FXR1 SEMA4G SORCS2 LNX1 DDX17 PRKACB GRIA1 ZFHX3 TRIB2 MAP3K11 OGFRL1 RSF1 MED17 APOB CEP57L1 FMN1 FBF1 DVL3 COL24A1 VIT SMAP1 GPC2 DSCAM FHOD1 DNMBP PGK1 ZNF48 GPS2 TMEM184B PHETA2 PDE6B TBC1D22B SPOP DENND2C GPR55 GTF2F1 CUL1 CLU MTAP TIAM1 LCP2 TRPV4 FUNDC2 OCRL PLCL1 ULK2 SALL3 AAGAB NHSL2 LONRF1 WSB1 HCLS1 GFUS MRGPRE AMER1 DNAJC13 BRD9 GRIN3B NCOR2 PIK3CA USH2A ZFPM2 FAM234B ARHGAP4 RBM14 EEF2 NUMA1 ADGRL3 CLTC KPNA5 BCAR3 SYK NDUFB6 SEC24D P2RY10 CTC1 TRAPPC8 ADGRB2 ASH1L MEGF9 DHRS2 ABHD8 CAMTA2 CUL2 SIRT3 SPEN BSN PCYT2 PIANP DYNC2H1 DYNC1H1 SLC5A7 CSN1S1 KIF20B AKAP1 DIS3L2 RNF207 SERPINE3 VPS72 MYO1B EXD2 ARL6IP4 FNIP1 MTA2 HAND2 DDX19A NCKAP5 GAK ASXL1 SOX30 DOCK8 CACNA1C KLHDC3 METTL14 LRP11 MANSC4 BRD3 ITPRID1 RAB3GAP2 MBD2 ELP1 BTBD7 OSBP2 PPHLN1 KDM7A MORC2 FARSB FKBP4 CACNA1S PLAA FAM228A ARHGEF17 CCDC127 NAP1L5 TIMP1 SUCLG2 COLGALT2 RPL6 LTN1 DDHD1 PSD2 INSM2 GZF1 ADAMTS18 IGF1R ANKHD1 GPR137C SLC25A31 TRIM33 DOCK2 SLC9A1 RBBP7 CPAMD8 GOLGB1 C11orf16 SLC2A8 CMTR2 PEX10 IL4I1 SEPHS1 FAM186A DRP2 TYW1B FOXO4 PER3 DOCK9 FREM3 ZDBF2 SOWAHD COL4A2 VWA5B1 GNPAT UBR5 GJB3 ZNF804B DENND4B RBM11 PYGO1 SELP CDKL2 POT1 IKBKB UACA AUTS2 FBXO34 HDAC7 CCDC86 TCEANC2 DHX8 SMIM11 DNAH12 MYO15B FHOD3 STIMATE-MUSTN1 PPL IRF2BP1 STXBP5L DLL4 IL33 LZTS3 DNPEP KCNH5 CEP95 FNDC1 PIBF1 LIPE CYBRD1 PSMD4 SLC26A4 BAG4 KIF21B UCHL5 SIRT6 TTC38 TSHZ2 TBCEL PDSS2 CPXM2 RSPH9 HECW2 CD80 CABIN1 ADCY7 PADI6 ANTXR2 PIGN CD63 CUX2 MX2 CDC14A RANBP10 PTCH2 DUSP22 NANOS1 MSL3 GDPD5 ADGRD2 KPNA6 NIPBL RAB3GAP1 EDARADD NLGN1 CALML6 CCDC126 OBSCN KCNV2 NLK ADGRA2 RAB5C FRMD4A NKX2-1 PLEKHD1 SLC16A14 CDK13 TFPI SMC2 ITGA5 CAPN8 THAP5 PTPN22 TEC HSPA9 SLC30A7 SETD1B CFAP20DC REG1A MAP3K5 HEATR3 RBMXL3 ADAMTS16 ZNF334 ZNF850 KIF6 CHGB SNF8 NEFH LMTK2 CD84 LIPC PKD1 AIG1 ZBTB2 IFIT3 SCAMP2 TLR1 CFAP251 TMEM169 RTL9 PAX7 GADL1 LSM14B CFAP65 RAD50 TFAP2B SELE MROH5 SOD3 ZNF23 NDST3 OBSL1 TRPM7 STOM GABRA1 CLEC1B SLC8B1 FAM169A EDAR LRRC59 CCR7 TANC1 TMPRSS3 ANKMY2 MYO7A EEA1 ABCC2 WIPF1 WDR31 STARD9 RABGAP1 KIAA1217 BCAT2 ING1 ARHGAP1 QSOX1 IGSF3 EME2 TRIO DAB1 RSL1D1 PAPPA VRK1 FMO2 GABRA3 RAB34 GALNT15 MUC5B RNF168 POLR3B CLPTM1L MYCT1 MVB12B ZNF385C AKAP6 UTP14C KALRN CLIP4 WDR87 ERVMER34-1 PKP1 TRPM6 ERCC6 PGBD3 TAF4B SLC12A6 DNHD1 IL31RA ZNF560 ITGAE POLR3E CHFR ZAN GARIN1B SMYD3 NPRL2 NPHS2 PLXNB1 HYAL1 PACRG TMEM145 TFDP2 CDKL1 B4GALT6 TMEM95 INVS CLCNKB MELTF TXNDC12 CTTNBP2 CBLB FNTA SSH2 NR2E3 SCTR APC2 TOX2 ATP11C FAT4 VIRMA TBC1D10C TFB1M ADM2 FGD3 CCT5 KBTBD3 BCAM CYRIA HAGHL PSMC4 ISL2 SCN1A SLC26A8 NCMAP SETD5 TEAD4 NMB CYB5B MED13L LZTFL1 PTPRS PDIA3 NOTCH2 GNRH2 ELP3 PKN2 INTS6L RASGRP2 CDHR4 ATP9A SLK IRF1 WDR81 ACSL3 ACTN3 AQR DYNC2I1 LRIT2 RECQL5 UNC5CL ADD3 REPS2 LAMA2 PPFIA3 SEZ6L2 NTRK2 CRAMP1 TTBK1 RHOU VPS13A ADGRA3 WDR17 PEAR1 AGPS TRMT10A GNL3L PTH2R SNX25 TRMT1 SHROOM4 IQUB ATG2A AGBL1 SGSM1 FAM110C PCDH9 CD36 PRR18 KRTAP19-7 AP4S1 ADCY2 DRAP1 HCN4 ALDH1L2 EML3 ZCCHC7 CAMK2D SZT2 KATNIP PCDHB5 RASSF6 PAPOLA FLT4 KATNB1 DNM2 CYFIP2 TC2N HELQ WNT4 TCERG1 LOXHD1 MYH11 PPARGC1B SCMH1 ERBB4 ZNF442 GRIK5 CGNL1 DEF6 KBTBD6 LYPD2 ALDH4A1 MSI2 NEB COL22A1 PPIL2 SLC16A6 ANO2 DMRTB1 NAV1 DIPK1B PLEC PLEKHG1 GK2 TRPM1 MINAR1 ABCA7 MAP3K7 SLC13A4 APEX2 FAM47A COBL NMD3 CRBN APC UBR3 GLDN ALOX15B ZNF638 AFF2 FAM217A ANKRD55 TXLNG SRCAP RYR1 CYP2S1 KRABD5 ERLIN2 FZD9 GPR18 CPNE6 INSR CD180 PAPPA2 DAGLB RFLNA PRRX2 ALK MYH14 HUWE1 DOCK3 MEF2A E2F7 AP2A2 SRRT BRIX1 ACVR2A ENSA CHD1L SULF1 KDM1A ATXN1 PF4V1 XKR6 ZFHX4 NRP2 WNT8A ZNF469 DPP8 TMEM50B MBD6 UTP15 HTR3E TXNRD3 NR1I2 ZNF667 ARK2C KIAA1614 ASPH CELSR1 STK11IP ATP9B GTF2H1 NAA16 PRDM16 TBCA HTR7 SCAF4 GOLT1A PIK3R1 COL6A3 PID1 CASKIN1 ICE1 SMPD4 PRRT4 ARFGEF1 SPTBN5 SLC6A11 CDK5RAP3 WDR97 NAA11 GJB5 BOD1L1 LAMB2 CTTNBP2NL SLIT1 PTPRF PARD3B SGSM2 HFM1 MXRA8 SLC27A1 MMRN1 EAF1 LMTK3 ARL4C KAT2A PDZD2 PCDHB13 SURF1 ZNF827 EP400 SLCO6A1 SFRP2 MYO5B CCDC22 C10orf88 NR4A2 SLC25A33 PLEK2 EPS15 ADGRV1 PZP ABCB5 SLCO1B3 CDC73 AKAP12 SPAG4 KIF22 DNM3 SAMD4A HSPA4L ERLEC1 MAN2A1 KIF1C MPST ZWILCH CAPN3 SYCE2 M6PR ITGAX USP34 KDM5A RAB3A ATR TCF7 LMAN1L UBA1 ASTN2 PAPSS1 SRF CCAR1 CHMP4A ANO5 NLRC4 ATP13A3 GADD45G KIAA1549L POLR1A METTL25 PCDHA4 XIRP1 TNKS2 CEMIP2 HNF4A PHACTR2 CTH CYP39A1 FRMPD1 CCDC120 IWS1 ZMYM5 PHLDA1 BCL9L WRN CBY3 SLC16A2 PLEKHA6 MCM2 SPATA31E1 RECQL4 PKDREJ EP300 EPB41L1 LRRK1 CCND1 ANK2 PHC2 ZNF236 MED12 PADI3 LAMB1 MYOM3 PAX6 PTGDS ADGRD1 KDM3A SYT14 ENAM SNIP1 RNASE6 GPHB5 LCE1F SDHA RASEF PHEX MYRF TNPO3 RACGAP1 SMAD6 TMEM39B TRMT2A KDR CARD10 PUM1 TMPRSS2 COL4A1 MAP3K3 TIMELESS HPR VSTM2B COL13A1 TOP3A HNRNPA2B1 COL18A1 EVX2 SIGLEC1 DDC EIF4E KRTAP6-2 MZT2B IER3IP1 SPMIP2 ZNF551 TAF1C NACC2 LGR4 RARS1 SNRK RNF144B NUCB2 H2BW1 PUS7L ARHGAP24 VASH2 CCDC66 INKA2 NCS1 MARCKSL1 TNRC6B COL5A1 DNAAF9 CATSPERT TNS1 CELSR3 GFM1 SLC4A5 WAC VAMP3 MLLT6 ITM2A EPHB4 ZNF485 POGZ ZFYVE21 ARPC3 CRYBB1 KDM6B HDAC3 KLC2 KCNH2 EIF4G3 KRT23 TLE3 EPS15L1 OR7A10 SLC34A2 BHLHE40 EMSY WDR20 APBB1IP COL6A6 KCNMA1 NCOA6 ACADVL TMSB15A NMRK2 TBXAS1 SH3TC2 FBXL4 GALNT17 RPS6KA6 USO1 SLX4 ROS1 SLC71A1 WDFY3 NECTIN1 TP73 SACM1L ATP13A5 LILRB3 ZBTB20 CHADL NHERF4 NAA25 DMKN SOS2 SIN3B AGA RNF128 HSPBP1 TAS2R39 UQCC1 ENTHD1 SYNC BAHCC1 DPEP1 DROSHA LARGE1 CFAP69 PACS1 HADHA PCYT1B DPP3 ITK BCAR1 ABLIM3 P4HA3 CES3 MAP3K15 ALDH6A1 POU4F2 ATF7IP2 DGKZ TMPRSS13 TMX3 CACNA1D PRRC1 CASP5 TPM1 RABL6 PUF60 SDK2 RTN4IP1 TGFBR1 CCDC170 CUL9 CLDN4 ADAD1 PCDH8 ATF7IP VPS13D CHRNA2 DGKQ HAL MSH2 EGR4 UXS1 GPATCH8 OCM CD81 MTIF2 NHS CBS ACADM CREB1 ITGA7 PTGFRN MYO1D TMEM259 PACSIN3 MPDZ NES CNGA1 CD244 TRAPPC12 NADK2 IKBKE TBX4 TARBP1 BCO1 AP4M1 IQCN OR2T4 CYBB EXOC7 ACE SAMHD1 PTPN23 DPYSL4 C10orf120 ZNF618 ATRX KATNAL2 TEKT4 MAD1L1 GIT1 NCAPD2 KISS1R SLC5A3 FCGBP ADAM21 ARMCX2 EMILIN1 TGFBRAP1 DCDC1 BRIP1 SPECC1L CARMIL2 HYAL2 SIRT2 RASAL3 CAPN11 KRR1 PTK7 PRPF39 RUNX1 AGO3 EFCAB5 HGF CSMD1 CACNA1G ARHGAP29 NAGS SLC39A6 CRYBG2 ANKRD29 CIMIP2B AMELX CFAP45 LRFN5 SLC14A1 DLGAP4 WHAMM OR4K5 RBKS ZFTA CHTF18 CEP290 SSBP4 CNBD2 PIK3CB MRC1 ARHGAP32 KPTN EPHA10 TIFA FOXJ2 NSD3 COBLL1 SORT1 SYT17 CLEC2D IFI35 LGALS13 CC2D1A PAK4 ZNF408 CCM2 BBS12 LRRC3B YIPF7 RRAGC KAT6B TMEM131 STT3B COL28A1 DCAF15 HEATR1 PCSK5 MDN1 ITGA9 PTGS1 ETAA1 RIPOR1 STOML1 CCDC28A CBX7 MAP4K1 SUN1 IBTK ADAM19 VASH1 PURG
Column: ncomms12072-s2.xlsx-S13T2-Gene
Caption: Supplementary Data 1Somatic mutations (SNVs and InDels) found in syCRCs

Paper: PMC4935966 (part 2 of 5)
